Paper: PMC6181428 (part 1 of 2)
Source: Rummagene, which extracts columns of genes from supplementary tables. Genes are given as human symbols even where the study used another organism, and not in the table's order.

Column: pgen.1007707.s012.xlsx-Fibroblasts-Unnamed_1
Caption: enrichments for TFBS in several VMR modules that were specific to each cell type (**S6 Table**)  Significantly enriched transcription factor binding sites overlapping networks of co-regulated VMRs defined by WCGNA in neurons, glia, B cells, T cells and fibroblasts.(XLSX)  Click here for additional data file
Genes (19): BRF2, CHD1, CREB1, CTBP2, EZH2, GATA2, HMGN3, NFE2, NFYB, NR2F2, RAD21, SMC3, SUZ12, TCF12, TCF3, TCF7L2, TF, YY1, ZZZ3

Column: pgen.1007707.s012.xlsx-B-cell-Unnamed_1
Genes (48): ARID3A, ATF2, BATF, BCL11A, BCL3, BCLAF1, CEBPB, CHD1, CHD2, EBF1, EP300, ETS1, FOS, FOSL2, FOXM1, GTF2F1, IKZF1, IRF1, JUND, KDM5B, MEF2A, MEF2C, MTA3, MXI1, MYBL2, NANOG, NFATC1, NFIC, PML, POLR2A, POU2F2, PRDM1, RELA, RUNX3, SIN3A, SP1, SPI1, STAT1, STAT3, STAT5A, TBL1XR1, TBP, TCF12, TF, USF2, WRNIP1, ZBTB33, ZKSCAN1

Column: pgen.1007707.s012.xlsx-T-cell-Unnamed_1
Genes (52): ARID3A, ATF1, ATF2, BATF, BCL11A, BCL3, BHLHE40, CEBPB, CHD1, EBF1, ELF1, EP300, FOS, FOSL1, FOXM1, GATA2, IKZF1, IRF4, JUN, JUNB, MAFF, MAFK, MBD4, MEF2A, MEF2C, MTA3, MXI1, MYC, NFATC1, NFIC, NFYB, PAX5, PBX3, PML, POLR2A, POU2F2, RELA, RUNX3, SMARCA4, SMARCC1, SP1, SPI1, STAT3, STAT5A, TAL1, TBL1XR1, TBP, TCF12, TCF3, TF, TFAP2A, WRNIP1

Column: pgen.1007707.s012.xlsx-Glia-Unnamed_1
Genes (33): ARID3A, BCL11A, CEBPB, CHD1, CTBP2, EBF1, ELF1, ELK1, EP300, ESR1, ETS1, EZH2, FOXA1, FOXA2, GATA2, GATA3, HDAC2, HNF4A, HNF4G, JUND, KDM5A, MAFF, MBD4, MYBL2, NANOG, NFIC, PRDM1, RFX5, SIX5, SREBF1, SUZ12, TF, ZNF263

Column: pgen.1007707.s012.xlsx-Neuron-Unnamed_1
Genes (32): BATF, CHD1, CTBP2, EZH2, FOSL1, FOSL2, FOXA1, FOXA2, GATA2, HDAC2, HNF4A, HNF4G, IKZF1, JUN, MAFF, MAFK, MYBL2, NFIC, PRDM1, RAD21, REST, RXRA, SMARCC2, SMC3, SP1, SREBF1, STAT3, SUZ12, TBP, TF, TFAP2A, USF2

Column: pgen.1007707.s007.xlsx-Fibroblasts-Unnamed_4
Caption: Genomic positions and relevant annotations for VMRs partitioned by cell type are provided in **S1 Table**  VMRs defined in neurons, glia, B cells, T cells and fibroblasts.(XLSX)  Click here for additional data file
Genes (392): ABR, ADAMTS5, ADARB2, ADGRF1, AGAP2, AHRR, ALDH7A1, ALLC, ALX1, ALX3, ALX4, ANK2, ANKH, ANKS1B, APC2, APP, ARHGAP42, ARHGDIB, ARHGEF3, ARHGEF38, ARL4A, ARSB, ART4, ASCL1, ATP11A, AURKC, BAG6, BAHCC1, BATF, BCAT1, BEGAIN, BEND4, BHLHE40, BICRAL, BRD1, C1QA, C1QL3, C1QTNF1, CACNA1A, CACNA2D3, CAPN8, CAPN9, CARD11, CARD6, CASS4, CCL8, CCND2, CCNT1, CD177, CD300E, CDH12, CDKL4, CDKN1B, CERS3, CHD3, CHLSN, CHRNA6, CLIC5, COL12A1, COL18A1, COL4A1, COX4I2, COX6A2, CRTAC1, CTSK, CYB561, CYBA, CYP2E1, CYTH1, CYTL1, DDX43, DIP2C, DLGAP2, DMTN, DNAAF5, DNAJB13, DNAJC15, DNHD1, DRD4, DUSP6, EBF1, EBF3, EDARADD, EGFR, ELF1, EMC4, EMX2, EN1, ERICH1, ESRRG, F2RL1, FAAP20, FABP2, FAM124B, FAM204A, FAM234A, FANCD2OS, FBLN2, FBRSL1, FBXO47, FGF12, FIGNL2, FMO2, FOXF1, FOXF2, FRMD4A, FUCA1, GAD1, GAS7, GATA2, GATA4, GATM, GBGT1, GDF3, GDF6, GDF7, GDNF, GJB6, GLIS1, GNAT1, GOT1L1, GPX5, GRAP2, GRB2, GRID1, GRIK2, GSC, GTF2B, H1-1, HAMP, HCN2, HDAC4, HLA-C, HLA-DRA, HNF1B, HOOK2, HOPX, HOXA2, HOXA3, HOXB8, HOXB9, HOXC12, HOXC4, HOXD10, HOXD11, HOXD12, HOXD13, HOXD3, HOXD8, HPCAL4, HRH2, HRNR, HSD17B2, HSPB3, HTR1D, HUS1, INPP5A, IQCE, IRS1, IRX3, IRX6, ISL1, ITGA6, ITGBL1, ITIH4, ITPKA, KCNK2, KCP, KIAA0319, KLHDC7B, KLHL14, KLHL31, KLHL35, KMT2C, KMT5B, KRT3, KRT4, KRT5, KRT8, KRTAP24-1, LAIR1, LDHAL6A, LDHC, LDHD, LGALS2, LIMCH1, LMF1, LMO3, LPP, LRAT, LRIT2, LRRC27, LUZP1, MAD1L1, MAGI1, MAN1C1, MAN2B1, MAP7, MCF2L, MECOM, MELTF, METAP1D, METTL26, MOBP, MOG, MRM3, MSH4, MSX1, MUC4, MYOM2, MYT1L, NAV2, NDRG4, NFIX, NOM1, NOS1, NPAS3, NR2E1, NR2F1, NR5A2, NRXN1, NTN1, NXN, OPN4, OR2L13, OSR2, PAX8, PCBP3, PCDHB11, PCDHB7, PCGF3, PCSK6, PDE1C, PDIA6, PF4, PFKFB3, PFKP, PGLYRP1, PHLDB3, PITPNM3, PIWIL1, PLA2G4E, PLAGL1, PLAT, PM20D1, PNOC, PPARGC1A, PPP1R1B, PRDM1, PRDM16, PRDM6, PRG2, PRICKLE2, PRKAR1B, PROX1, PRRT1, PRRX1, PRSS22, PRSS50, PSD3, PTDSS2, PTGFRN, PTGR3, PXDN, RABGAP1L, RAPGEF2, RASA3, RBFOX1, RBM46, RETREG1, RFPL2, RFTN1, RHAG, RIN2, RPH3AL, RPTOR, RUNX1, S100A16, SATB2, SCAND3, SCRG1, SDK1, SFRP1, SFRP2, SH3BP2, SH3BP4, SH3BP5, SHISA3, SIX2, SKOR1, SLA2, SLC12A7, SLC24A2, SLC35F3, SLC38A10, SLC38A2, SLC45A1, SLC5A1, SLC5A12, SLC6A3, SLC9A3, SLC9C1, SLFN12, SLITRK5, SLN, SMAD2, SMCO4, SMTNL2, SMYD1, SNAI2, SNTG2, SORBS2, SORCS2, SOWAHB, SP6, SPACA1, SPATC1L, SPIB, SPNS2, SRC, SRGAP3, SRPRB, SSR3, STARD13, STAT3, STC1, STK24, STK3, STMND1, SYCP1, SYNE1, SYNPO2L, SYT16, SYTL2, SYTL3, TAFA1, TAFA2, TBC1D16, TBCD, TBX15, TBX20, TBX3, TBX4, TBX5, TECTB, TESMIN, TEX2, TLE2, TLE3, TMCC1, TMEM128, TMEM232, TMEM44, TNFSF4, TNXB, TOP1MT, TOR4A, TOX3, TRANK1, TRAPPC12, TRAPPC9, TRIM10, TRIM2, TRIM21, TRIM27, TRIM29, TRIM63, TRIM71, TRPS1, TSKS, TSPAN9, TWIST1, TXLNB, UPP1, URAD, VAX1, VGLL4, VWDE, WHRN, WNT5A, WWOX, WWP2, ZBTB18, ZBTB20, ZFYVE28, ZNF251, ZNF266, ZNF503, ZNF662, ZNF703, ZNF714, ZNF837

Column: pgen.1007707.s007.xlsx-T-cells-Unnamed_4
Genes (679): ABAT, ABCA13, ABCD2, ABI2, ACSF3, ACSM3, ACTL9, ACY3, ADAM19, ADAMTS2, ADAMTSL5, ADAP1, ADARB2, ADGRA2, ADGRB1, ADGRD1, ADGRG3, ADGRL3, AEN, AGAP1, AGAP3, AGO2, AHCYL2, AHRR, AIF1, AIM2, AKR1E2, AKR7L, ALLC, ALPG, ALPI, AMZ1, ANKDD1B, ANKFY1, ANKMY1, ANKRD2, ANKRD30B, ANKRD33, ANKRD53, ANKRD63, ANO1, ANO2, AP5Z1, APC2, APH1B, APLP2, APOL3, ARHGAP35, ARHGAP45, ARHGEF4, ARHGEF7, ARSB, ASPDH, ASPG, ASPNAT, ASTL, ASXL2, ATG4C, ATP11A, AURKC, AUTS2, B3GAT1, B3GNT3, B4GALNT2, BAHCC1, BCL11B, BMF, BMP4, BNIP3, BRD2, BRDT, C1QTNF9, C1orf141, C5orf63, CABP1, CACNA1B, CACNG2, CALHM6, CARMIL2, CASS4, CASZ1, CCDC102A, CCDC144A, CCDC152, CCDC185, CCDC33, CCDC57, CCKBR, CCNP, CCR6, CD101, CD177, CD1D, CD2, CD226, CD247, CD248, CD28, CD300A, CD300LB, CD3E, CD7, CD81, CD8A, CD96, CDH20, CDH9, CDK18, CDKL4, CDX1, CECR2, CELSR1, CEP85L, CERK, CERS2, CERS3, CES1, CFAP161, CFAP44, CFAP46, CFAP74, CFAP99, CFD, CHFR, CHI3L2, CHL1, CHLSN, CHORDC1, CHST1, CIZ1, CLCN7, CLDN10, CLDN15, CLNK, CMYA5, CNKSR1, CNPY1, CNR2, CNTNAP1, COL18A1, COL20A1, COL4A2, COL5A2, COLEC11, COMTD1, COX19, COX6A2, COX7A2, CPN1, CRIP2, CRIPTO, CRISP2, CRTAC1, CRTC1, CTBP2, CTSZ, CTTN, CXCR5, CXXC5, CYFIP2, CYP1A1, CYP2E1, CYP4F11, DAPL1, DCDC2C, DDO, DDR1, DDX43, DEAF1, DEF8, DEFB129, DENND2D, DENND3, DGKA, DGKQ, DHRS4L2, DIP2C, DLC1, DLGAP2, DMKN, DNAH2, DNAJB13, DNAJC15, DNHD1, DOC2B, DOCK1, DOK7, DPP10, DPPA5, DRD4, EBF2, EBF3, EIF2AK2, EIF2AK4, EIF4E, ELANE, EMC4, EMP2, EOMES, EPGN, EPHA4, EPPK1, EPS8L1, ERICH1, ERICH3, ESPN, ESPNL, ESR1, ESRRG, EVI5L, EXOC3L2, FAAP20, FAM110D, FAM163A, FAM234A, FAM89A, FASLG, FBXO47, FCGRT, FCRL3, FERMT1, FGF12, FGFR2, FHL3, FILIP1, FMOD, FOXK1, FOXK2, FOXP2, FRMD4A, FUCA1, FYB1, FZD1, FZD7, GABBR1, GABRG1, GAD1, GALNT2, GALNT9, GAPDHS, GARIN1B, GARIN3, GCNT2, GCSAML, GDF2, GDF7, GET4, GFPT2, GIMAP4, GIMAP7, GJA3, GJB6, GLRA1, GP5, GP6, GPR35, GPR55, GPRIN3, GSDMD, GSE1, GTF2IRD1, GZMB, H2AJ, H3C6, HAPLN1, HCN2, HDAC4, HELZ2, HFE, HID1, HIF3A, HIVEP3, HLA-A, HLA-C, HLA-DMA, HLA-DPA1, HLA-E, HLA-F, HM13, HOOK2, HOPX, HOXA3, HOXA4, HOXB3, HSBP1L1, HSD17B7, HSF5, HTR2A, HTR3A, IFITM1, IFITM3, IGF1R, IGF2BP1, IGSF10, IGSF9B, IHO1, IL10, IL32, INSL3, IQCN, IRF6, ITGAE, ITIH5, IZUMO2, JAKMIP1, JAKMIP3, KCNA6, KCNAB2, KCNG2, KCNK15, KCNMB3, KCNN3, KCNN4, KIAA0040, KIAA0319, KIF25, KIF26B, KIRREL3, KLF13, KLHDC7A, KLHDC7B, KLHL35, KLK15, KRT27, KRT3, KSR1, LACTBL1, LAIR2, LAMA1, LAMA3, LASP1, LCK, LCP1, LDHAL6A, LDHC, LDHD, LDLRAD4, LGMN, LGR6, LHX3, LHX6, LHX8, LIG4, LMO3, LMO7, LMTK3, LNPEP, LOC728392, LPCAT1, LRCOL1, LRMDA, LRRC27, LRRC34, LSP1, LTBP3, LTV1, LYNX1, LZTS3, MAD1L1, MAEA, MAL2, MAN2B1, MARCKS, MAST1, MAST4, MBP, MCTP2, MEAK7, MEOX1, MGAT4A, MGRN1, MIB2, MKRN3, MOBP, MOG, MOV10L1, MPL, MROH6, MTCL3, MTLN, MTUS2, MUC4, MUC5B, MUCL1, MXRA8, MYBPC2, MYO1F, MYOM2, MYT1L, NAA60, NANOS2, NAPRT, NAPSA, NBPF19, NDRG4, NEURL1, NEURL1B, NFATC1, NFE2L3, NHSL1, NKAIN3, NKX1-1, NKX6-2, NLRP6, NOM1, NOTCH1, NPAS3, NPFFR2, NR4A2, NRXN1, NTM, NTN1, NUDT1, NUDT12, NXPH2, OBI1, OCSTAMP, OLFM3, OPCML, OR2L13, OR4A15, PACRG, PACSIN1, PALD1, PALM, PARP14, PASK, PBX1, PCBP3, PCCA, PCDHB11, PCDHB13, PCDHB15, PCDHB16, PCDHB2, PCDHB3, PCDHB4, PCDHB5, PCDHB6, PCDHB7, PCNT, PDE1C, PDE6B, PER3, PERM1, PF4, PGAM2, PGBD5, PGGHG, PGLYRP2, PIEZO1, PIGZ, PIWIL1, PKP3, PLEC, PLEKHH3, PLOD2, PLPPR2, PLXNB2, PM20D1, PMAIP1, PNLDC1, PNLIPRP2, POGLUT1, PON1, POU2AF1, POU2AF2, POU6F2, PPP1R1B, PRDM1, PRDM16, PRDM7, PRDM8, PRDM9, PRKAG2, PRKCZ, PRMT2, PRR23C, PRR23E, PRR5L, PRSS22, PRSS50, PRTN3, PSKH2, PSMA8, PSORS1C1, PTCHD3, PTGER2, PTGFRN, PTGR3, PTPRN2, PXDNL, QTGAL, RADIL, RANBP17, RAP1GAP2, RASA3, RASGEF1C, RASL11B, RASSF5, RASSF9, RBM46, RBMXL2, RD3, RETNLB, RFPL2, RGMA, RGS10, RGS12, RGS14, RIMBP2, RIMS3, RNF39, RNH1, RPH3A, RPH3AL, RPL13, RPS6KA2, RPTOR, RTP5, RUFY1, RUNX3, RXFP3, RYR1, SACK1A, SACK1H, SALL4, SAMD11, SARDH, SCRG1, SCRIB, SDK1, SDK2, SERPINB6, SH3BP2, SH3PXD2A, SH3TC1, SHANK2, SHCBP1L, SHISA3, SIGLEC15, SLAMF7, SLAMF8, SLC12A4, SLC12A7, SLC17A9, SLC1A4, SLC25A2, SLC35F3, SLC38A10, SLC39A4, SLC43A2, SLC5A1, SLC5A11, SLC6A18, SLC7A5, SLC9A3, SLC9C1, SLFN12, SLFN13, SLITRK5, SMIM24, SMTNL2, SMYD1, SNTG2, SNX29, SOD3, SOSTDC1, SOX9, SPACA1, SPAG1, SPATC1L, SPIB, SPIRE2, SPMAP1, SPON1, SPON2, SRD5A2, SRPRB, SRRM4, SSH1, SSR3, ST6GALNAC1, STARD13, STAT3, STK32C, STRA6, SULF1, SULT1C4, SYTL1, TACSTD2, TAFA2, TAGAP, TBCD, TBX1, TET1, TGM2, THEMIS, TIAM2, TIMP2, TJP1, TMEM100, TMEM114, TMEM151B, TMEM175, TMEM200C, TMEM225B, TMEM232, TNFAIP8, TNFRSF19, TNNI3, TNNT1, TNNT3, TNRC6C, TNXB, TOLLIP, TOP1MT, TP53INP1, TPPP, TRABD2B, TRAF3, TRAPPC9, TRIM21, TRIM4, TRIM40, TRIM61, TRPC3, TRPM4, TSKS, TSPAN10, TTC38, TTLL10, TUBGCP5, TXK, TYRO3, TYW2, UBASH3A, UNC13D, UNKL, UPK1B, UPP1, UQCC1, USP36, USP44, USP6NL, VAMP5, VIPR2, VPS26C, VWA3B, VWDE, VWF, WBP2NL, WDR45B, WDR90, WDR97, WNK4, WT1, YWHAG, ZBTB18, ZBTB44, ZC3H3, ZDHHC14, ZFYVE28, ZHX2, ZKSCAN7, ZNF217, ZNF251, ZNF266, ZNF536, ZNF589, ZNF681, ZNF696, ZNF703, ZNF714, ZNF718, ZNF727, ZNF837, ZSCAN1, ZSWIM9

Column: pgen.1007707.s007.xlsx-B-cells-Unnamed_4
Genes (379): ABAT, ACSM3, ADAMTSL5, ADARB2, ADGRA2, ADGRD1, AGO2, AHNAK, AHRR, AIM2, AIRE, ALLC, ALOX5, ANKDD1B, ANKH, ANKRD33, ANKRD63, AP5Z1, APBB1, AQP9, ARHGAP35, ARHGAP45, ARL5C, ASB13, ATP11A, AURKC, B3GNT7, BCO1, BDH2, BMP7, BNC1, BNIP3, BTBD3, C5orf63, CA5A, CABP1, CACNB4, CARD18, CARMIL2, CARS1, CARS2, CC2D2A, CCDC198, CCKBR, CCL5, CD300LB, CD6, CD8A, CDC50B, CDKL4, CDKN1C, CDX1, CECR2, CERS2, CERS3, CHCT1, CHL1, CHLSN, CHORDC1, CHSY1, CIAO3, CLIP4, CLN6, CMIP, CMYA5, CNPY1, CNTNAP1, COL5A2, COLEC11, CPN1, CREB5, CRIPTO, CRISP2, CRTAC1, CYP1A1, CYP2E1, DAPL1, DCD, DCDC2C, DDX43, DEAF1, DEF8, DEFB129, DENND2D, DHRS4L2, DIP2C, DLC1, DLG2, DLGAP2, DNHD1, DOK7, DRD4, DTNA, DUSP6, EBF3, EIF2D, EIPR1, ELANE, EMC4, EMILIN1, EPHA4, ERICH1, ESR1, ESRRG, EVI5, EXOC3L2, F3, FAAP20, FAM163A, FAM234A, FAM89A, FBXO47, FERMT1, FGFR2, FHL3, FILIP1, FMOD, FRMD4A, FSTL3, FZD1, FZD7, GABRG1, GALNT2, GALNT9, GAPDHS, GARIN1B, GARIN2, GARIN3, GAS7, GCNT2, GDF7, GET4, GFPT2, GJB3, GLS2, GLT1D1, GLYAT, GNAT1, GNG7, GPR15, GPR35, GRB2, GRK4, GSDME, GSTA4, GTF2IRD1, H3C6, HAPLN1, HCN2, HDAC4, HFE, HIF3A, HLA-DRA, HLA-E, HOOK2, HOPX, HOXA4, HOXB3, HOXC4, HS3ST3A1, HSBP1L1, HSF5, HSPB6, HTR3A, HTRA1, IFITM1, IFITM5, IGF2BP1, IL1B, INPP5A, IRAG1, KCNJ15, KCNK15, KCNMB3, KCNN3, KCNQ3, KCTD12, KIF25, KLHL30, KLHL35, KRT2, KRTAP4-8, LAIR2, LAMA1, LDHAL6A, LDHC, LDHD, LDLRAD4, LGR6, LHX6, LIG4, LMBR1L, LMTK3, LPCAT1, LRCOL1, LRRC27, LYNX1, MAD1L1, MAN2B1, MFAP3L, MFSD6L, MLNR, MOBP, MOG, MPL, MROH6, MTERF1, MTUS2, MUC4, MXRA8, MYO1F, MYOM2, MYT1L, NBPF19, NDRG4, NEURL3, NFE2L3, NHSL1, NOD2, NOM1, NPAS3, NPFFR2, NRXN1, NTNG1, NXPH2, OBI1, OC90, OGFOD3, OPCML, OR1E2, OR2H1, OR2L13, OR51A7, PACSIN1, PCCA, PCDH15, PCDHB11, PCDHB13, PCDHB3, PCDHB7, PCDHGA1, PDE4C, PDE6B, PF4, PGAM2, PGGHG, PIP, PITPNC1, PIWIL1, PKP3, PLA1A, PLAGL1, PLAT, PLEKHG7, PLEKHH3, PLOD2, PM20D1, PNLDC1, PON1, POU6F2, PPP1R18, PPP1R9A, PRDM1, PRDM8, PRKCZ, PRMT2, PRSS22, PRSS50, PTGR3, PTPRN2, PTPRZ1, RAMP1, RASGEF1C, RASL11B, RBM46, RFPL2, RGS14, RHOBTB2, RIMBP2, RNF39, RNH1, RPH3A, RPH3AL, RPS6KA2, RPTOR, RTKN, RTN1, RUFY1, RUNX3, SAMD11, SARDH, SCGB3A2, SCRIB, SDK1, SDK2, SETD7, SH3BP2, SHCBP1L, SHISA3, SHROOM3, SIGIRR, SKAP1, SKAP2, SLC12A7, SLC17A8, SLC17A9, SLC1A4, SLC35F3, SLC36A2, SLC38A10, SLC43A2, SLC6A15, SLC9A3, SLFN12, SLITRK5, SMIM24, SORT1, SOSTDC1, SPACA1, SPATC1L, SPIB, SPINK5, SPON1, SPRED2, SRC, SRPRB, SSR3, STAT3, STC1, STK10, STK32C, SYCP1, SYNGAP1, TACSTD2, TENT4A, TET1, TIMP2, TMEM132D, TMEM175, TMEM184A, TMEM190, TMEM232, TMEM243, TNFRSF19, TNNT1, TNPO2, TNRC6C, TNXB, TOM1, TOP1MT, TOX3, TP53INP1, TPH2, TRAF3, TRIM2, TRIM21, TRIM61, TRPC3, TRPM4, TSKS, TYRO3, UNKL, UPP1, VWA3B, VWDE, WBP2NL, WIPI2, YWHAG, ZBTB7C, ZDHHC14, ZNF251, ZNF266, ZNF423, ZNF500, ZNF518B, ZNF696, ZNF710, ZNF714, ZNF718

Column: pgen.1007707.s007.xlsx-Glia-Unnamed_4
Genes (539): ABAT, ABR, ACADM, ACSS1, ACY3, ACYP2, ADA2, ADAM19, ADAMTS2, ADAP1, ADARB2, ADCY2, ADGRB1, ADGRD1, ADPRHL1, AGAP1, AGO2, AHRR, AIFM2, AIRE, AJAP1, AKAP6, ALDH7A1, ALLC, AMOTL2, AMPD3, ANKDD1B, ANKLE2, ANKS1A, ANKUB1, AOAH, APC2, APOD, ARHGAP27, ARHGAP35, ARHGEF10, ARPP21, ARRDC2, ARSI, ASB18, ASPNAT, ATP11A, ATP1A2, ATP4B, AURKC, AUTS2, AXIN2, B3GNT3, B4GALNT1, BAG6, BANP, BCL11B, BCL6, BEGAIN, BEST3, BHLHE40, BMP7, BOP1, BPGM, BPIFA2, BRD9, BRSK2, C1orf141, C5orf63, CABLES1, CALHM3, CAMK1D, CAMK2A, CAMTA1, CASP8, CASZ1, CAVIN2, CCDC149, CCDC152, CCDC40, CCDC89, CCKBR, CCND2, CD40, CD58, CDC42BPB, CDH19, CDK2AP1, CDK6, CDKL4, CECR2, CERS3, CES1, CFAP74, CHI3L1, CHID1, CHL1, CHLSN, CIZ1, CLDN14, CMIP, CNDP1, CNDP2, CNPY1, CNTN2, COL11A2, COL18A1, COL23A1, COL9A1, COL9A3, COQ8A, COX6A2, CPA2, CPE, CRISP2, CROCC2, CRYL1, CTBP2, CTXND1, CUEDC1, CYB561, CYBA, CYP26C1, CYP2E1, CYP7B1, CYREN, CYTH2, DACT2, DCUN1D2, DDX43, DGKD, DHRS3, DHX58, DIP2C, DLG2, DLGAP1, DLGAP2, DLL1, DLX1, DMRTA2, DNAH10, DNAJC15, DNHD1, DNMT3A, DOK7, DPPA5, DPYSL2, DRC9, DRD4, DTNA, DUSP6, DYSF, EDNRB, EIF2AK4, EIF4E, ELSPBP1, EMC4, EN2, ENTPD3, EPAS1, EPS8L1, ERICH1, ERMN, ESRRG, FAAP20, FAM124B, FAM193A, FANCD2OS, FBXO47, FBXW8, FGF12, FGFR2, FGFRL1, FHL2, FOXK1, FOXO6, FRK, FRMD4A, FUT8, FXYD1, GABBR1, GABRA5, GAD1, GADD45G, GALNT2, GALNT9, GBP4, GCSAML, GDNF, GFPT2, GIMAP8, GJB2, GNG7, GPNMB, GRIK4, GRIN2B, GRIP1, GSDME, HAAO, HAPLN1, HAPLN2, HCAR1, HDAC4, HELZ2, HFE, HIP1R, HLA-A, HLA-C, HM13, HMGCL, HOOK2, HOPX, HSP90AA1, HSPA12A, HTRA1, IDUA, IFI16, IFITM3, IFNGR2, IHO1, INF2, INPP5A, IQCE, IQSEC1, IRX1, IRX6, ISLR2, ISOC2, ITPK1, ITPRIP, JAKMIP3, JARID2, JDP2, KALRN, KANK1, KAZN, KCNE4, KCNF1, KCNG2, KCNIP4, KCNK15, KCNU1, KCTD2, KDM4B, KIAA0232, KIAA0319, KIF25, KIRREL2, KLF6, KLHDC7B, KLHL26, KLHL35, KLK15, KRT27, KRTAP2-3, LACTBL1, LASP1, LCE2A, LDB3, LDHAL6A, LDHC, LDLRAD4, LGR5, LHX2, LHX3, LIMD1, LMF1, LMO3, LRMDA, LRP4, LRP5, LRRC27, LRRN1, LSMEM1, LTBP4, MAD1L1, MAN1C1, MAP2K3, MAT1A, MBP, MC1R, MC2R, MCF2L, METAP1D, METTL15, METTL21C, MGAT4D, MKS1, MOBP, MOG, MORN1, MOV10L1, MRPL21, MSH4, MSX1, MTCL3, MTLN, MTNR1B, MUC4, MUC5B, MYO10, MYOM2, MYOT, MYT1L, NACAD, NAGLU, NAPRT, NAT16, NBPF19, NDRG1, NDST4, NDUFAF1, NEMP2, NEU4, NEURL1B, NINJ2, NPHP4, NR2E1, NR2F1, NRXN1, NRXN3, NTN1, NTNG1, NTNG2, NUAK1, NUDT12, NXN, OBI1, OBSCN, OPALIN, OR2L13, OR6K3, OTX1, PACS2, PACSIN1, PASK, PAX6, PCDHA1, PCDHB11, PCDHB16, PCDHB2, PCDHB3, PCDHB6, PCDHB7, PCK1, PCSK6, PDE1C, PDE4B, PDE6B, PDE7B, PDGFA, PDIA6, PF4, PGBD5, PHYHD1, PIP4K2A, PIWIL1, PLCG2, PLD6, PLEC, PLEKHO1, PM20D1, PMEPA1, PMP2, PMP22, PNLIPRP2, PON1, POU6F2, PPP1R18, PRDM13, PRDM16, PRDM2, PRDM8, PRDM9, PRKAR1B, PRKCA, PRKCZ, PROCA1, PROX1, PRR23C, PRRT1, PRRX1, PRSS54, PTGR3, PTK2B, PTPRE, PTPRN2, PXDN, PYGO1, RALB, RAMP1, RANBP17, RASA3, RASAL1, RBFOX1, RBFOX2, RBM46, RFPL2, RGMA, RGS12, RHCG, RIMBP2, RNASE1, RNF19A, RNF39, RPH3AL, RPL13, RPS6KA2, RPTOR, RUNX1, RXFP3, S100A14, SALL4, SASH1, SATB1, SATB2, SCML4, SDCCAG8, SDHAF1, SDK1, SELENBP1, SELENOP, SEMA6C, SEZ6L2, SGK1, SH3BP2, SH3BP4, SKIDA1, SLC15A4, SLC16A3, SLC16A8, SLC22A8, SLC25A45, SLC38A10, SLC39A11, SLC39A4, SLC43A2, SLC45A4, SLC5A11, SLC9D1, SLCO3A1, SLFN12, SLN, SMAD3, SMOC2, SMPDL3A, SMTNL2, SMYD2, SOD3, SORCS2, SOX9, SPAG1, SPARCL1, SPART, SPATC1L, SPIB, SPMAP1, SPP1, SPRY2, SPRY4, SRD5A2, SSR3, ST18, ST8SIA4, STING1, STK10, STK32C, STOX2, SYCP1, SYNJ2, TAAR6, TBC1D16, TBCD, TECTB, TENM4, TGFB3, THBS2, THBS4, TIMP2, TMC2, TMCC1, TMEM175, TMEM232, TMEM235, TMEM237, TMEM244, TMPRSS2, TMTC4, TNXB, TOLLIP, TOR4A, TOX2, TP63, TRAF3, TRAPPC9, TRIB2, TRIM26, TRPV3, TSHZ3, TSPAN8, TTLL10, TTYH3, TULP4, TXLNB, UBE2C, UNC5C, USP42, USP6NL, VARS2, VAX1, VAX2, VGLL4, VIPR2, VNN1, VSTM2B, WBP2NL, WFDC1, WNT3, WSB2, XAF1, XKR6, XXYLT1, YBEY, YPEL4, ZBTB20, ZBTB7A, ZDHHC11, ZFHX4, ZFP36L1, ZFP41, ZFP42, ZFYVE28, ZIC1, ZIC4, ZMIZ1, ZNF251, ZNF423, ZNF503, ZNF536, ZNF703, ZNF710, ZNF714, ZNF727, ZNF837

Column: pgen.1007707.s007.xlsx-Neurons-Unnamed_4
Genes (541): ABR, ABTB3, ACADM, ADAMTS10, ADAMTS16, ADAMTS18, ADAMTS2, ADAMTSL4, ADAMTSL5, ADAP1, ADARB2, ADGRA1, ADGRD1, ADGRF5, ADGRL2, AGAP1, AGO2, AHNAK, AHRR, AIFM2, AIRE, AK7, ALDH3A1, ALDH7A1, AMPD3, ANKDD1B, ANKFY1, ANKRD11, ANKRD2, ANKRD53, ANO2, AP2A2, AP2S1, APOD, ARHGAP24, ARHGAP25, ARHGAP32, ARHGEF10, ARHGEF16, ARMH1, ARRDC2, ARSB, ASB18, ASB2, ASIP, ATP11A, AURKC, B3GNT3, B4GALNT2, BAIAP2L1, BANP, BCL11B, BEGAIN, BHLHE40, BID, BNIP3, BOP1, BRD2, BRSK2, C1QL3, C1orf141, C20orf96, C5orf63, CACNA2D4, CALD1, CALHM3, CARD11, CARD14, CARD16, CARS2, CAVIN1, CBLN1, CCDC57, CCDC8, CCDC88C, CCKBR, CCND1, CCR6, CD58, CD6, CDKL4, CECR2, CERS3, CES1, CFAP100, CFAP46, CFAP74, CHL1, CHLSN, CIAO3, CIITA, CIZ1, CLPTM1L, CNP, CNPY1, COL18A1, COL23A1, COL4A1, COL9A3, COLEC11, COMTD1, COX6A2, CPZ, CRISP2, CSMD2, CUL1, CUX1, CUX2, CYB561, CYFIP1, CYP26C1, CYP27C1, CYP2E1, CYP4V2, CYRIA, DCAF6, DCDC1, DCDC2C, DCLK1, DCUN1D2, DDO, DDX43, DEF8, DEFB135, DIDO1, DIP2C, DISP3, DLGAP2, DLX1, DNAH2, DNAJB6, DNAJC15, DNHD1, DOCK1, DOK7, DPP10, DPPA5, DRD4, DUSP1, DVL3, DYNC2I1, EGR1, EIF2AK4, EIF4E, EIPR1, ELANE, ELFN1, EMC4, EMP2, ENGASE, EOGT, EOMES, EPHA8, EPN1, EPS8L1, ERICH1, ESR1, EXOC3, FAAP20, FAM107A, FAM13C, FAM180A, FAM20C, FAM43A, FAM90A1, FANCD2OS, FARP1, FBXO47, FES, FGF1, FHL2, FHL3, FHOD1, FLT4, FMOD, FOXK1, FOXK2, FOXO6, FOXP1, FSTL4, FUCA1, GABBR1, GABRB3, GAK, GALM, GALNT15, GALNT2, GALNT9, GALP, GAPDHS, GAREM2, GATA3, GBP4, GCM2, GCSAML, GFPT2, GGN, GJA3, GPC1, GPR37L1, GPR78, GRM4, GSDME, GSE1, H1-1, HCAR3, HDAC4, HDDC2, HELZ2, HFE, HLA-A, HLA-C, HLA-DMA, HLA-DRA, HLX, HM13, HOOK2, HPCAL1, HSD17B7, HSP90AA1, HTR2A, IDUA, IFI44L, IFITM3, IGSF9B, IHO1, IL17REL, INSL3, IRF6, ISOC2, ITIH5, IZUMO2, JAKMIP3, JARID2, JPH3, KAZN, KCNAB2, KCNC1, KCNE4, KCNG2, KCNK15, KCNQ1, KIAA0319, KIAA0825, KIF25, KIF26B, KLHDC7A, KLHDC7B, KLHL35, KLK15, KRT1, KRT27, LACTBL1, LAG3, LARP4B, LCE3E, LCP1, LDHAL6A, LDHC, LGALS3BP, LHX3, LHX8, LMF1, LMNA, LMO3, LMTK1, LMTK2, LMTK3, LPL, LRCH1, LRCOL1, LRIT2, LRRFIP1, LTBP4, LY6G5C, LZTS3, MACROD1, MAD1L1, MAEA, MAPT, MARK3, MBP, MC2R, MCF2L, MDGA1, MEIS1, METAP1D, METTL15, METTL21C, MGMT, MGST2, MLKL, MMP7, MMRN2, MOBP, MOV10L1, MRC2, MS4A8, MSH4, MTLN, MUC4, MUC5B, MYADML2, MYH3, MYO7A, MYOM2, MYT1L, NAPRT, NAXD, NBPF19, NCLN, NCOR2, NFASC, NFATC1, NLGN2, NOM1, NOS1, NOXO1, NPAS3, NPHP4, NR2F1, NR3C1, NR4A2, NRXN2, NUAK1, NUDT12, NXN, OBI1, OBSCN, OPCML, OR2J3, OR2L13, OR6M1, OR8B4, OSBPL5, OSGIN1, PACS2, PARVB, PARVG, PCCA, PCDHA1, PCDHB11, PCDHB16, PCDHB2, PCDHB3, PCDHB5, PCDHB6, PCDHB7, PCSK6, PDE1B, PDE1C, PDGFA, PER3, PF4, PFKP, PGAP2, PGAP6, PGBD5, PIEZO1, PIWIL1, PLA2G2E, PLCD4, PLCL2, PLD6, PLEC, PLEKHG4B, PM20D1, PNLDC1, PNOC, POMC, PON1, POU6F2, PPP1R1B, PPP1R9A, PPP2R2C, PRDM16, PRDM9, PRKCD, PRKN, PRMT8, PROX1, PROX2, PRR23C, PRRT1, PRRX1, PRSS21, PRSS50, PTGR3, PTP4A3, PTPRN2, PVR, RADIL, RANBP17, RASA2, RASA3, RAX, RBFOX3, RBM46, RBMXL2, RFPL2, RGMA, RGS12, RIMBP2, RIN2, RIPOR2, RNASE1, RNF135, RNF213, RNF39, RPH3AL, RPN1, RPTOR, RUNX1, SACK1H, SARM1, SART1, SATB1, SCART1, SCML4, SDCCAG8, SDHAF1, SDK1, SFSWAP, SH3BP4, SHANK2, SIGIRR, SIX2, SLC12A8, SLC15A2, SLC16A3, SLC17A6, SLC17A8, SLC1A5, SLC22A23, SLC38A10, SLC38A11, SLC39A4, SLC45A1, SLC45A4, SLC5A1, SLC6A1, SLC7A8, SLC9A3, SLC9C1, SLC9D1, SLFN12, SLN, SMAD7, SMOC2, SMYD4, SNTG2, SORBS2, SORCS2, SPACA1, SPAG1, SPARCL1, SPATC1L, SPIB, SPMAP1, SPON1, SPSB1, SPTBN2, SRD5A2, SRGAP3, SRSF1, SSBP3, SSH1, ST8SIA4, STARD13, STK32C, STRA6, SUCLA2, SUN1, SYBU, SYCE1, SYCP1, SYNJ2, SYTL3, TBC1D16, TBCD, TECPR2, TENM3, TESC, TEX29, TLE2, TMEM175, TMEM232, TNFRSF11A, TNFSF13B, TNXB, TOP1MT, TOR4A, TPO, TRAPPC12, TRAPPC9, TRIM21, TRIM5, TRIM62, TRIOBP, TRPC3, TRPM8, TRPV1, TRPV3, TSHZ3, TSKS, TSNARE1, TSPAN9, TTLL10, TUBGCP3, TXLNB, UBE2C, UBE2QL1, UNC45A, UPP1, VIPR2, VWA5A, WBP2NL, WDR27, WDR97, WFDC1, WFIKKN2, WIPI2, WNT5A, WT1, XXYLT1, ZC3H12D, ZC3H3, ZDHHC7, ZFYVE28, ZIC4, ZIC5, ZNF248, ZNF251, ZNF266, ZNF714, ZNF727, ZNF772, ZNF837, ZSCAN1, ZSWIM9, ZZEF1
